Paper: PMC3700883
Gene lists read by software from the paper's tables and supplementary files (Rummagene). Names were converted to human gene symbols, whatever the organism studied; row order is not kept.

Column: pone.0067922.s004.docx-0-The_table_below_shows_differentially_expressed_genes_between_in_vitro_stimulation_with_MVA85A_and_wild_type_MVA
Caption: antigen 85A, MVA wild type or MVA85A. A list of these is included in **table S1**  Differentially expressed genes between in vitro stimulated PBMC.Differentially expressed genes between MVA85A (up in bold) and MVA wild type (up in italics) stimulated PBMC. Fdr<0.05.Venn diagram showing overlap of deifferentially expressed genes between stimulation with antigen 85A, MVAwt or MVA85A, all compared to negative control (media only).List of genes differentially expressed by all three stimulations compared to controls.We thank the volunteers who took part in the study and the Oxford Genomics Group at the Wellcome Trust Centre for Human Genetics.(DOCX)  Click here for additional data file
Genes (115): ABCG4 ADAP1 ADM AGFG2 ANPEP ANXA5 AP2B1 APPBP2 AQP12B AQP9 ARMCX1 BAG3 BCL11A BMX BRD3OS CCAR1 CCL2 CD14 CD200 CD63 CD8B CDK14 CEP41 COL11A2 COXFA4L3 CTH CTSL CUX1 CXCL1 CYP1B1 DDR1 DNAJB5 DNAL1 DTNBP1 EXT1 EZH2 FAM170B FCGRT FGR FTL GET4 GRB7 H4C4 HAX1 HELT HLX ICE1 ICE2 IER3 IFNB1 IL1RN IL4I1 IRF2BPL ITGAX ITPRIPL2 KLF4 KREMEN2 KYNU LMTK2 LSM12 LYL1 LYN MASP2 MBLAC2 MFSD2A MPLKIP MRTFA MTMR11 NCF2 NECTIN2 NEURL3 NOC4L NR4A3 NUTF2 OR12D3 OR14C36 OR2A14 OR4K15 OSGEP P2RX4 PLAUR PLEK PLEKHA4 PMS2 PPP3R1 PREP PRIM2 RANBP2 RANBP3L RBM47 RHOU RNASEH2B RPP14 RRAD RSPRY1 SDC4 SLC2A1 SLC43A3 SLX9 SOD2 SPRYD3 SRC SS18 STAT3 TAF8 TAGLN TBC1D10A TGFBI TGM5 THBS1 TROAP URB2 ZC3H12C ZNF385D ZNF395

Column: pone.0067922.s004.docx-1-The_following_39_probes_are_differentially_expressed_as_compared_to_negative_media_only_control_when_stimulated_with_antigen_85A_alone_MVA_wild_type_or_MVA85A_1
Genes (28): ADAP2 AMPD3 C5AR2 CCL3L1 CD163 CD36 CD9 CEMIP DHRS9 EEPD1 ELOVL7 FABP5 FUCA1 GPR162 IL6 LILRA3 MERTK MT2A NPL PDK4 PPARG RAB7B RNASE1 SERPINA1 SIPA1L2 SMPDL3A STAB1 TNIP3

Column: pone.0067922.nxml--SYMBOL
Caption: diluted PCR product was used to generate internal standard curves for each primer pair (**table 3)**  Primer sequences for quantitative PCRGAPTZMYND15MGST1NPLCD300LFFPR3TLR1TICAM2CD14TLR6CXCL2
Genes (9): CD2 CD28 CD3D CD5 CTLA4 DNAJA3 ITK STAT5B TRAT1

Column: pone.0067922.nxml--Gene
Caption: diluted PCR product was used to generate internal standard curves for each primer pair (**table 3)**  Primer sequences for quantitative PCRGAPTZMYND15MGST1NPLCD300LFFPR3TLR1TICAM2CD14TLR6CXCL2
Genes (11): CD14 CD300LF CXCL2 FPR3 GAPT MGST1 NPL TICAM2 TLR1 TLR6 ZMYND15
